Source: Rummagene, which extracts columns of genes from supplementary tables. Genes are given as human symbols even where the study used another organism, and not in the table's order.

Genes (15): PPM1H, SHLD2, CERK, SNED1, RRP1B, WDR77, KANK2, TMPRSS6, CIAO1, FKBP4, CYP4V2, NCOA4, NFS1, CXXC5, RXRA
Column: mmc1.pdf-8-Gen_Name_down; mmc4.pdf-110-Gen_Name_down

Genes (9): PELO, SOD2, MAFK, BTG3, NFKB2, PIM3, MEAF6, SEMA4F, ZC3H12A
Column: mmc1.pdf-14-Gen_Name_up; mmc4.pdf-116-Gen_Name_up

Genes (26): CBFA2T3, MOGAT2, ARK2C, PPP1R3C, ELFN1, PITPNM3, GHR, G0S2, SNED1, FAM222A, GPER1, RAG1, GVQW3, ZNF417, HTD2, TOR3A, P2RY2, CCDC88C, ANGPTL8, CEBPA, ATF7IP2, C3orf85, SLC45A3, SLCO1B3, MME, TBX3
Column: mmc1.pdf-14-Gen_Name_down; mmc4.pdf-116-Gen_Name_down

Genes (6): ZNF345, GPD1, SLC47A1, PLEKHH3, RASSF5, AMER1
Column: mmc1.pdf-15-Gen_Name_down; mmc4.pdf-117-Gen_Name_down

Paper: PMC11474426
